Paper: PMC3773011
Source: Rummagene, which extracts columns of genes from supplementary tables. Genes are given as human symbols even where the study used another organism, and not in the table's order.

Column: nihms504058.nxml--Gene; nihms504058.pdf-0-Gene
Caption: and two identical de novo mutations in ALG13 were found to be highly improbable (**Table 1**)  Genes with greater than one de novo SNV mutation in this cohort of 264 trios, and the probabilities of getting greater than or equal observed de novo mutation tally by chanceSCN1ASTXBP1GABRB3CDKL5ALG13#DNM1HDAC4SCN2A#SCN8A
Genes (7): CDKL5 DNM1 GABRB3 HDAC4 SCN1A SCN8A STXBP1

Column: NIHMS504058-supplement-1.docx-1-Gene
Caption: Methods identified 439 putative de novo mutations. Sanger sequencing confirmed 329 de novo mutations (**Supplementary Table 2**)  Supplementary Table 1. Coriell IDs for all exome sequenced 264 IS and LGS trios.Supplementary Table 2. Comprehensive list of de novo mutations identified in 264 IS and LGS trios.Supplementary Table 3. Summary of de novo mutations identified in 264 IS and LGS trios.Supplementary Figure 1. Distribution of de novo mutations detected in 264 IS/LGS probands.Supplementary Table 4. Estimating probability of multiple de novo events amongst control exomes.Supplementary Methods: Investigating instances of multiple hits at the same site across distinct probands.Supplementary Figure 2. The sequencing coverage of four de novo mutations.Supplementary Methods: Genetic ArchitectureSupplementary Table 5. Observed number of de novo coding mutations observed in autism spectral disorder trios as reported by Neale et al.Supplementary Table 6. Observed number of de novo coding mutations observed in IS/LGS trio exomes.Supplementary Table 7. Observed number of de novo coding mutations observed in intolerant genes among IS/LGS trios.Supplementary Figure 3. Likelihood surface for autism spectrum data given in Neale et al. (Supplementary Table 5). Gray lines represent contours of the likelihood surface. Red lines represent 95% likelihood ratio confidence regions for η and “log”(γ). Maximum likelihood estimate given by black X (η=0.018,γ=15.6). Blue Xs represent 6 sets of parameter values for η and γ simulated by Neale et al.Supplementary Figure 4. Likelihood surface for IS/LGS exome data (Supplementary Table 6). Gray lines represent contours of the likelihood surface. Red lines represent 95% likelihood ratio confidence regions for η and “log”(γ). Maximum likelihood estimate given by black X (η=0.007,γ=86).Supplementary Figure 5. Likelihood surface for IS/LGS intolerant gene data (Supplementary Table 7). Gray lines represent contours of the likelihood surface. Red lines represent 95% likelihood ratio confidence regions for η and “log”(γ). Maximum likelihood estimate given by black X (η=0.021,γ=81).Supplementary Table 8. Summary statistics of the opportunity space to call a de novo coding variant in the ‘known’ early epileptic encephalopathy MIM genes [last accessed OMIM® December 2012].Supplementary Figure 6. Classification of known EE genes as intolerant.Supplementary Table 9. List of “intolerant” CCDS-defined genes harboring a de novo mutation in an IS or LGS trio (n=109). Previously reported EE genes are highlighted in red.Supplementary Methods: Assessment of mutation consequences in intolerant genesSupplementary Table 10. Gene list enrichment results summarySupplementary Figure 7. Full protein-protein network analysis of 267 genes.Supplementary Table 11. Protein-Protein network enrichment.Supplementary Methods: Functional workEffects of a de novo synonymous HNRNPH1 mutation on splicingSupplementary Figure 8. De novo HNRNPH1 synonymous mutatio [...]
Genes (290): AAK1 ABCA2 ABCB9 ABL2 ACOT4 ADD3 ADGRG7 ADGRV1 AGPAT3 AHCY AKAP6 AKR1C4 ALG13 ALMS1 ALS2CL ANK3 ANKRD12 ARK2N ARPIN-AP3S2 ARRDC1 ASH1L ASXL1 ATAD2B ATIC ATP2B4 B3GNT4 BEND3 BEST2 C1orf116 C3orf22 CACNA1A CAMK2G CAMK4 CANT1 CCDC125 CCND1 CDC25B CDKL5 CDS2 CELA3B CELSR1 CENPW CEP55 CHD2 CHD4 CHIA CNTN5 COL4A4 COL7A1 COQ3 CR2 CREBBP CRTAC1 CSMD2 CSNK1E CTTNBP2NL CUBN CUL2 CUX2 CYP2U1 CZIB DAO DCX DDX50 DENND6B DHDDS DHTKD1 DIAPH3 DIP2C DNAH7 DNAJC6 DNM1 DPP7 DSG2 DTYMK EEIG1 ELAPOR2 ELOA2 EMILIN3 EPHB1 EXOSC2 FAM133B FAM50A FASN FCGR2B FETUB FLG FLNA FLNC FLT4 FPGT-TNNI3K FRAT2 GABRA1 GABRB1 GABRB3 GAS2 GCM2 GET4 GLB1L3 GLIS3 GLRA2 GNAO1 GPR108 GRAMD2A GRIN1 GRIN2B H2BC5 HBS1L HCK HCN4 HDAC4 HEMK2 HFE HIPK3 HNRNPH1 HNRNPU HRG HROB HSF2 IFT172 IPO9 IQSEC1 IQSEC2 ITGB4 ITPR1 KCNB1 KCNQ2 KCNQ3 KCNT1 KLHL11 KMT2A KRT34 KRTAP1-3 LCE1A LDLRAD1 LEMD2 LRRC8D MAPK8IP1 MAST1 MEOX2 MINDY2 MIOX MKLN1 MMP27 MRPS23 MRS2 MSANTD1 MTOR MTRF1 MUC7 MYH6 MYO3A MYO5A MYO7B MYOM3 NBEA NCOR2 NEDD4L NFASC NFE2L1 NIPA1 NLGN2 NLRP5 NLRP8 NOTUM NR1H2 NRARP NSD3 NTSR2 OR10S1 OSBPL5 PACS2 PAK6 PALLD PAQR8 PASK PCDHB13 PDCL2 PDIK1L PIK3AP1 PLA1A PLCG2 PLXNA1 PNMA8A PPP1R3B PPP6R1 PRAG1 PRDM12 PRDM4 PRKX PRR19 PTEN PTK2B PTPRR PWWP2A QRSL1 RAB5C RALGAPB RALGPS1 RANBP17 RANGAP1 RAPGEF6 RARS1 RASIP1 RD3 RFX3 RGS14 RHOG RIGI RIOK3 RP1L1 RRP1B RTKN2 RTP1 RUVBL2 RXFP1 RYR2 SAFB2 SCN1A SCN2A SCN8A SDCBP2 SKA3 SLAMF1 SLC16A3 SLC1A2 SLC26A11 SLC26A8 SLC35A2 SLC5A10 SLC5A12 SLCO1A2 SMG9 SMURF1 SNAPC3 SNX30 SPG7 SS18L1 STK36 STPG2 STX1B STXBP1 SULT1C4 SVOPL SYTL5 TAAR2 TAF1 TAFA2 TCF4 TEX15 THAP4 THOC2 TIFA TMPRSS5 TNKS2 TPTE2 TRIM29 TRIM32 TRIM8 TRIO TRMT61A TRRAP TSNAXIP1 TTN TTYH1 UNC5CL USF3 USP31 USP42 VAMP7 VPS35L VPS37A WASHC2C WDFY2 WDR19 WDR45 WDR82 WNK1 XPO1 YWHAG ZBTB40 ZC3HAV1 ZFHX3 ZNF12 ZNF467 ZNF83 ZNF839 ZSCAN2 ZSCAN21 ZSWIM8

Column: NIHMS504058-supplement-1.docx-3-Gene
Genes (14): ADAMTS2 AGBL5 AHNAK2 BYSL EIF4G1 GLIS1 KIF14 MUC16 RGS7 SNRNP200 TDRD5 TTN UGT2B4 USP34

Column: NIHMS504058-supplement-1.docx-9-Gene
Genes (15): ARHGEF9 ARX CDKL5 KCNQ2 KCNT1 MAPK10 PCDH19 PLCB1 PNKP SCN1A SCN2A SCN8A SLC25A22 SPTAN1 STXBP1

Column: NIHMS504058-supplement-1.docx-13-Gene
Genes (23): ALG13 ANK3 CACNA1A CDKL5 CHD2 DCX FLNA GABRA1 GABRB3 GRIN1 GRIN2B HNRNPU IQSEC2 KCNQ2 KCNQ3 KCNT1 MTOR NEDD4L PTEN SCN1A SCN2A SCN8A STXBP1

Column: NIHMS504058-supplement-1.docx-15-Gene
Genes (25): ALG13 CACNA1A CDKL5 CHD2 CNTN5 DCX DNAJC6 FLNA GABRB1 GABRB3 GRIN1 GRIN2B HNRNPH1 HNRNPU IQSEC1 IQSEC2 KCNQ2 KCNT1 MTOR NEDD4L PTEN SCN1A SCN2A SCN8A STXBP1

Column: NIHMS504058-supplement-1.docx-16-Gene
Genes (20): ARX ATRX DCX FGD1 FLNA GALC GRIA3 HSD17B10 IDS MECP2 NF1 OPHN1 PAK3 PCDH19 PDHA1 PEX14 PGK1 SMC1A SMS SRPX2

Column: NIHMS504058-supplement-1.docx-17-Gene
Genes (5): ADGRV1 ASPM CNTNAP2 PCNT POMGNT1
